Gene lists read by software from the paper's tables and supplementary files (Rummagene). Names were converted to human gene symbols, whatever the organism studied; row order is not kept.

Genes (45): RAD51AP1, ESPL1, PBK, CENPF, KIF18A, DLGAP5, MKI67, KIF15, DTL, CDKN3, UBE2C, MCM6, MAD2L1, CCNB1, NCAPG, KIF11, BUB1, NCAPH, DEPDC1, KIF14, CHEK1, MCM10, CCNB2, CDC20, TPX2, TTK, BIRC5, AURKB, NUSAP1, MCM2, SPC25, GTSE1, CDC6, CCNA2, NDC80, PLK1, CDK1, KIF4A, MELK, CENPE, CDCA3, PRC1, KIF20A, CDC45, ASPM
Column: AJMB-14-137.nxml--Unnamed_0
Caption: results are depicted in table 3. The nodes related to sub-networks are shown in **Supplementary table S3**  Each column represents proteins available in one MCODE clusterGTF2A1NAPRTGM2AC3PBRM1MAPK1TUBBPARP1HIST2H2ACARID1ASMARCC1BARD1ACTL6ALIG3PRMT5MDC1CTSAPYCARD

Genes (15): BUB3, CDT1, CENPI, ZWILCH, MCM7, ASF1B, PRIM1, ERCC6L, ORC1, SPC24, NUP43, PPP1CC, MCM3, NUP107, NDE1
Column: AJMB-14-137.nxml--Unnamed_1

Genes (18): GTF2A1, LIG3, PYCARD, NAPRT, MAPK1, GM2A, C3, PBRM1, MDC1, CTSA, TUBB, BARD1, PARP1, SMARCC1, ACTL6A, ARID1A, H2AC20, PRMT5
Column: AJMB-14-137.nxml--Unnamed_2

Genes (65): AKAP8, NUP43, MAPK1, NCAPG, PARP1, RPL6, SP100, PBX1, MPHOSPH9, NSMCE2, SURF6, RAD51AP1, H2AC20, BRPF1, TOX4, H1-5, SRRM1, PES1, POLR2C, CENPF, SLC25A12, PAICS, CSNK1A1, KDM5D, HUWE1, AGFG1, BCLAF1, AKAP8L, DLGAP5, SRA1, MKI67, BUB3, GTF2A1, H1-4, MCM3, TTK, BCL3, KDM5B, ARID1A, CCNT1, NCOR2, KIF20A, NFYB, CENPI, NIFK, DEK, PQBP1, MCM6, LIG3, PPP1CC, DNA2, CCNF, SPC24, SMARCC1, ENO1, RFC2, NDE1, HMGN1, CDKN3, SMARCA1, H1-0, NUSAP1, GATA3, DTL, ERCC6L
Column: AJMB-14-137.nxml--Unnamed_3

Genes (62): LEO1, STX17, ANXA1, SUPT4H1, ASF1B, PURB, MTA2, ALX1, POLE4, ZFP2, RYK, PRMT5, VSX1, NABP2, MAP2, SNAP29, TAF7, UBA52, LTBP2, SNX6, H3C13, CD276, ZFR, PPP1CB, YY2, ZBTB9, NKRF, TTC5, BACC1, PYGO2, SRPK1, LIMS1, ANKRD17, HPRT1, UTP3, STX16, OGDH, DDN, RFX8, GPI, C3, H2AC21, RHOA, TLK1, PBRM1, HOXD10, UACA, MYBBP1A, ACTL6A, CTNNA2, PRDM15, HOXC11, BRD8, PNKP, TAF2, MYO1D, MRGBP, PPM1A, CREB1, MTPN, MYCBP2, HIRIP3
Column: AJMB-14-137.nxml--Unnamed_5

Genes (39): UBA52, TUBB, CENPF, PBK, BUB1, AURKB, CDC20, SNAP29, GSK3B, STX16, CDC6, TP53, CCNA2, CDH1, UBE2C, NDC80, BRCA1, POLR2C, NCAPG, CCNB2, CHEK1, GOLGA4, SCFD1, KIF11, H2AC20, MAPK1, CCNB1, MCM10, MCM3, BIRC5, PLK1, ARFRP1, MCM2, STX17, TTK, MAD2L1, RHOA, TPX2, CDC45
Column: AJMB-14-137.nxml--CDK1

Paper: PMC9077660
